Paper: PMC12721125 (part 145 of 164)
Source: Rummagene, which extracts columns of genes from supplementary tables. Genes are given as human symbols even where the study used another organism, and not in the table's order.

Column: peerj-13-20467-s006.xlsx-c5_go_v2023_2_Hs_symbols-Unnamed_1005
Genes (124): RIPK1, MNAT1, RRP15, WRN, SYNE1, MTARC1, NDUFAF1, OR5D16, STXBP1, USP17L22, STOML1, PIWIL2, TKFC, MAP3K6, NUDCD3, TRPC5, MLLT6, RBPJ, STAT1, RALBP1, SMARCB1, THAP1, PTGS2, NKD2, LPCAT3, TMX3, NADK, ZNF750, NCOA4, PTGFR, OR8K3, MYH8, PIP5K1C, RIDA, TSPAN13, PARD3B, ZNF706, SSR4, PLXNA3, ZNF486, SCNN1B, XRCC5, MIF, RD3, ZNF670, ZFP36L2, UBQLN1, MSX2, UBB, OAT, TENT4B, TGFB3, ODF2L, ZC3H3, UCP2, TRIM25, SEMA3A, PPP1R14D, VPS39, WNT7B, PTPRA, TPD52L1, PTPRR, TESK1, OR4K14, NUMB, RUNDC3A, WDR54, SSH1, TAF3, SRMS, ZCCHC2, RBM3, WNT9B, MORC3, NCOA1, TUBA4B, SLC25A25, OTX2, TUSC3, PAWR, PDE3B, TH, SIDT2, SPARC, NIPBL, SLC12A5, NARS1, SLC8A1, RAB8B, RYR2, MPPE1, SLC7A5, PLK3, PREP, TBX21, NTRK2, RHOXF1, NRXN1, PDE1A, REG3A, TRPM2, SYK, SLC3A1, MYDGF, SGCD, WDR48, PSCA, METRNL, MUC2, SDCCAG8, RNF121, SMG5, PCID2, TNFRSF13B, TBC1D26, RAB32, RBM24, NGDN, ZNF212, PPARD, ROCK1, PYURF, SLC26A9

Column: peerj-13-20467-s006.xlsx-c5_go_v2023_2_Hs_symbols-Unnamed_1006
Genes (123): STARD3, PIWIL3, STYXL1, OR8K5, SAE1, NRXN2, MND1, PTK2, TPI1, RELN, METTL3, TRIM3, SLC25A26, OFD1, VPS41, PDE4DIP, RIPK2, PPARG, TTYH1, SCNN1D, PIP5KL1, RBM4, ZFYVE28, TLR1, PCK1, RAB10, WDR62, YAP1, ROCK2, PTGS2, ZDHHC17, S100A1, TBX22, RRP1B, RCOR1, WWC1, SDK1, PREPL, TUBA8, THAP5, PARD6A, RNF122, TGFBR1, UMOD, WWP1, PBRM1, TF, SEMA3B, RHOXF2, OGG1, TYMP, SYNGAP1, SLC9A1, TNFRSF13C, PML, UBE2B, NUS1, STON1, NDUFAF2, PTPRT, NTRK3, SIM1, LPGAT1, RAB33B, UBQLN2, MYO9A, ZNF490, MMP9, MINDY3, SLC8A2, SLC28A3, MAP3K7, SST, NKD1, OR4K15, NCOA6, TENT5A, SMG6, OR5D18, THBD, PLXNA4, PPP1R15A, NARS2, PTPRD, TSC2, USP17L24, NUMBL, NCOA2, RAMP1, ZPBP2, ZNF213, POU3F2, SYVN1, MUC7, MT3, WDR72, WRNIP1, SPATA2, MPV17L2, MORF4L1, SGCG, MYH9, PDE3A, SLC12A6, REG3G, TAF4, RPGR, SRPK1, NKX2-1, TBC1D2B, STAT3, RMND1, MTARC2, RAN, TRPM3, ZCCHC24, NAGLU, SLC3A2, SMARCD1, NGF, RAB9A, TNFAIP6, PSEN1

Column: peerj-13-20467-s006.xlsx-c5_go_v2023_2_Hs_symbols-Unnamed_1007
Genes (123): OGT, NRXN3, NKX2-1, RELA, TLR10, TACR3, OR8S1, NAT10, SEMA3C, MAP3K8, PDE9A, SSX2IP, MORF4L2, SMO, SLC8A3, ZNF492, RRP36, TBX3, TAF4B, ROPN1B, UBQLN3, SPDEF, SLC25A27, PDCD1, LPIN1, RCOR2, MFHAS1, PPP1R15B, PARD6B, PMPCA, RET, TTYH2, OLFM1, PTK2B, NANOS1, OR5F1, TENT5B, OR4K17, TRPM4, WT1, SLC40A1, XRCC1, RHOXF2B, UNC13B, SAG, TUBAL3, TGFBR2, OXA1L, XCL1, ZNF214, RNF123, PRICKLE1, WDR90, WHRN, PTHLH, THBS1, SGCZ, SUB1, MTDH, NKX2-5, NCOA7, MNS1, USP17L3, RANBP1, TFPT, RAB9B, RIPK3, TBC1D3, SMDT1, RAB34, NUAK1, TSG101, MPC2, S100A10, SYT1, PSMD10, PTPRN, PLXNB1, UBE2J1, NVL, SIPA1, MRI1, NDUFAF3, VPS45, RPL11, PTPRU, ZGPAT, NGFR, THOC1, PPARGC1A, SCNN1G, PIWIL4, TNFRSF14, PPIA, NCOA3, STON2, MYL4, SLC29A4, ZEB1, OBSL1, TNFRSF1B, SMG7, RAB11A, POU4F1, SLC13A1, MTMR3, STAT6, SDK2, TRIM31, TPM1, MYO9B, ZCCHC3, RBPJ, ZDHHC12, RAMP3, STARD3NL, RBX1, PBXIP1, PDIA3, MUL1, TYMS, SRPK2, RNF139

Column: peerj-13-20467-s006.xlsx-c5_go_v2023_2_Hs_symbols-Unnamed_1008
Genes (120): NDN, PDK4, NSF, TBC1D30, PCDH1, TTYH3, RABGEF1, PPP1R10, OR4K2, S100A12, SLC13A2, PYCARD, LPIN2, POU4F2, OR8U1, SEC24B, ZCCHC4, SLC41A1, SLC25A28, RAB11FIP3, MTOR, TOLLIP, USP17L4, STX12, TSLP, TFR2, RAB35, SSC5D, THRA, MPV17L, SNF8, WEE2, NDUFAF4, UBQLN4, P2RX3, RNF14, RPL23, RCOR3, MYO10, RNF125, ROCK1, VPS4A, PKP1, RGS11, TNFRSF1B, PISD, NKX2-2, PLXNB2, ZNF493, SEMA3D, ODAD1, OCIAD1, RRP7A, PDCD1LG2, MYOC, SEC61A1, RANBP9, SLC2A10, MRPL1, TBX4, TUBB, ZMYND10, TENT5C, PPP1R17, PTK2B, PARD6G, UNC80, PMPCB, NAPEPLD, SPHK1, MAP3K9, NKX3-1, MX1, PRKACA, RAP1A, PTPRN2, OLIG1, TAF5, RELN, PSMD9, NAV2, PTK6, TLR2, NUAK2, RCOR1, RCC1L, MNT, SGPL1, TYW1, TPM2, SLCO3A1, ZNF215, RIOX2, TAF1, PDGFA, SURF4, XAB2, SNAP23, STBD1, WLS, ZEB2, ZNF540, TRPM5, TGIF2, THOC5, XCL2, SBF1, RPA2, NHERF1, UBE2Q1, SMNDC1, PPM1B, ST3GAL4, MGLL, XRN2, NECTIN2, SIPA1L3, STRAP, MPHOSPH10, TRIM41

Column: peerj-13-20467-s006.xlsx-c5_go_v2023_2_Hs_symbols-Unnamed_1009
Genes (122): STAB1, TRPM6, PITPNA, SLC25A29, PTPRO, RPL5, USP17L5, SNRNP70, MYO15A, MTR, TUSC3, RNF126, TLR3, P2RX7, SLC2A9, S100A8, VPS4B, RD3, PDGFB, MRPL10, TPM4, RAB11A, TYW1B, OBSCN, SVIL, STRN3, MGST2, RELA, POLA2, PCDH10, YWHAE, SEC61A2, SLIT2, SMU1, NKX2-5, WNK4, ZCCHC7, SEMA3E, OR4K3, TAF9, PPP1R1B, OPTN, TICRR, PPP1R10, NDUFAF5, TOM1, SYT17, NAPSA, ST6GAL1, RET, RAB13, TNFRSF21, ZFAND2B, SIRT6, ZMYND8, SLC41A2, PRKACB, MOK, PPP4C, MRLN, PTN, RAP2A, PLXNB3, ZNF496, TFRC, TBC1D3B, SNAP25, RGS12, STIM1, POU4F3, RABL2A, PDE4B, MAP4K1, UBR3, STX16, TENT5D, NAV3, UBE3A, OCSTAMP, RNF25, OR8U3, TUBB1, ROCK2, MTURN, PDPK1, TAF6, RPA4, NEDD9, PARP3, UPK3A, TRIM5, MPHOSPH8, RAB36, TBX5, PKP2, WIPI1, SPI1, ZNF598, NSG1, XNDC1N, SLC13A3, MX2, RANGAP1, OGDH, TH, OR5H1, OLIG2, TSPYL2, MYORG, NIBAN2, RCHY1, SBF2, XDH, NLK, LPIN3, NDP, SEMA3C, ZNF217, SH2D2A, PTPN1, PSME3, RIPK3

Column: peerj-13-20467-s006.xlsx-c5_go_v2023_2_Hs_symbols-Unnamed_1010
Genes (121): NLRC3, SPINK5, MYOZ1, RRP9, UBR2, SEC61B, TRPM7, RAP1GAP2, ZNF497, ZNF675, PPP1R2, ZNF304, RAB38, OR5H14, PITPNB, MKKS, SCG5, STAP1, RAB14, ORMDL3, USF1, OLFM1, YWHAH, SEMA3F, RABL2B, NEFL, TLR4, WNT1, WIPI2, POM121, XIAP, SIX1, SLC25A3, P2RY12, PCDH11X, STIM2, ROCK1, NID1, RLF, SNIP1, PPP1R15A, PDE4D, MYO16, SYT2, PLEC, PTCH1, ROMO1, PARVA, RELN, RCN3, TIFAB, TTBK1, NKX2-8, TRIM56, TNFRSF4, TAF7, OR4K5, SNW1, TGFB1, RAP2B, SEMA3E, PTPRS, TBC1D3C, RNF128, RECQL5, RPS27A, SWAP70, NAXD, MORF4L1, NDUFAF6, OCLN, TIMELESS, OLIG3, RETREG3, TUBB2A, PDPN, ZCCHC8, PLXNC1, STAB2, RPL10L, MS4A1, UBASH3B, PPP4R2, MYD88, PRKCG, VPS50, NCAPG2, SMAD7, RAB13, SUDS3, ZNF219, SLC14A1, SNAP29, TBX6, MAP4K2, NTF3, ZFAND5, STX17, TOR1A, TBC1D4, SH3PXD2B, SLC30A1, UBXN1, TPPP, MRE11, OGDHL, LPL, MUL1, SLC41A3, S100A9, TYW3, PTPN11, RGS14, MRPL11, OR8U8, TGFA, MTREX, THOC5, XPA, PDGFC, PPFIA2

Column: peerj-13-20467-s006.xlsx-c5_go_v2023_2_Hs_symbols-Unnamed_1011
Genes (123): SOD1, RRS1, RNF13, MUSK, SCGB1A1, S1PR4, TRIM6, TNFRSF9, TOR4A, RAB39A, TBXT, SHB, OR4L1, UBXN2A, NLRC5, PADI4, MICA, USF2, USP17L7, SEMA4A, SLC30A10, REST, WNK1, RAPGEF6, OLFM2, OR5H15, PPP1R2B, OMG, STAT1, OGT, MRPL12, SEC61G, TRPM8, OR8U9, NKD1, PLK1, SNAP47, SUFU, RAB25, MORF4L2, SMCR8, PARVB, NDOR1, ZNF500, PDE5A, UBQLN1, MYOZ2, MAP4K3, MYO18A, ODAM, PPP1CC, VPS51, SPINT1, RPL23, SLC25A30, TYW5, THBS1, RDX, MYO1C, SEMA3G, LPO, PRKCQ, PTCH2, RAP2C, SNRNP200, TBC1D3D, NDUFAF7, PTPRT, NKX6-1, PTPN13, PPP4R3B, TIE1, RGMA, WNT10A, RAB18, OSBPL7, ZFYVE27, PITPNM1, TIGAR, TLR5, NEK4, ROCK2, MTSS1, ZCCHC9, MRGBP, RORA, TIPIN, NELL1, PDX1, TTC36, PTPRN, XRCC3, SIX2, YWHAQ, MSN, RGS17, STX1A, PDGFD, ZNF827, RPS7, PLXND1, RABL3, TUBB2B, ZNF22, RLIM, TPR, RELA, SYT3, SLC14A2, MME, PPP1R15B, XPC, TCF12, STARD13, SLC43A1, PCDH11Y, TAF8, TGFB1, NCDN, NTF4, STIMATE, SYDE1, UBXN8

Column: peerj-13-20467-s006.xlsx-c5_go_v2023_2_Hs_symbols-Unnamed_1012
Genes (121): NLRP12, RGS2, SIX3, TBC1D3E, TLR6, TUBB3, RSPRY1, UAP1, NACC2, SLC25A31, OR4M1, TIMELESS, STAT2, SEC62, TRIM62, RAB39B, NCF1, MRPL13, RNF14, SDHAF4, OR5H2, VPS52, TCF12, NEURL1, UCHL1, MOS, RORB, RNF130, TNFSF11, SORL1, RSL1D1, OTC, MICB, RPL24, WNT10B, SNRNP25, RGS6, OLIG2, ZNF221, TIFAB, PTTG1, NKD2, N4BP1, XRCC1, WNK3, MAP4K4, PTEN, PDGFRA, TRPV1, NELFA, PPP1R9A, TTN, PTPRZ1, NTN3, SMG5, UBR3, NDUFAF8, PDGFD, MMP14, MYB, ZNF501, PPP2CA, RPL10, SASH1, VAPB, STX3, PRAME, SNF8, SEMA4A, MSC, PCDH12, PEA15, ORMDL1, SPINT2, LRAT, PLK2, PML, OPRD1, SHC1, TIPRL, POM121C, SEMA4C, RAB1B, SLC15A1, RELA, SYNE1, PARVG, ZFYVE28, TAF9, PTPN2, PAK1, RABGEF1, STAT3, ZAP70, SLC30A2, THRAP3, SUMO1, RAPSN, SLC43A2, PPP1R2C, ZBTB16, NKX6-2, TPST1, MTURN, RET, ZCRB1, TDO2, ONECUT1, MTCL1, PRKN, SYT4, STING1, MYO18B, RAC2, TGFB2, USP17L8, NDUFA13, PITPNM2, TPRG1L, RELB, RAPGEF2

Column: peerj-13-20467-s006.xlsx-c5_go_v2023_2_Hs_symbols-Unnamed_1013
Genes (122): SZT2, ORMDL2, NKX2-5, MOV10L1, SOX10, RAB3A, WRAP73, TUBB4A, RERE, TRAPPC1, ZC3H12A, ZCWPW1, UCHL5, TRPV2, WNT11, PLK3, SLC15A2, MICU1, MYO19, PELI1, TLE6, NAIP, ZNF222, PURA, TAL1, PITPNM3, TGFB3, PRMT6, MUC1, SMG6, PDGFRB, RNF133, PATJ, OR4M2, RPL10A, RAE1, RPL26, NTRK1, PCDH15, SCARB1, PPP1R9B, MRPL14, LRGUK, USP18, OPALIN, PAK3, MYC, NDUFB1, RGS7, SLC25A32, MTMR2, PNP, OR9A2, PRDM10, RUVBL1, TM4SF5, SEC63, PPP2R3C, TIA1, UAP1L1, N4BP3, POM121L2, OSBP, OXCT1, TNFSF13, NELFE, TBC1D3F, NCKAP1L, SLC30A3, ZFYVE9, NLGN1, MAP4K5, TCF15, MMP2, RYBP, TEK, NDUFS2, STAT5B, RORC, SHH, PTGIR, RETN, SNRNP27, RELN, SNTA1, PDPK1, SEC23A, SPRED1, RNF20, SEMA5A, STRIT1, RARRES2, NLRP2, UCP1, MSGN1, OR5H6, TPST2, PTTG2, ZNF502, STX4, RAB21, VPS53, RASSF1, XRCC2, SEMA4B, SUMO4, SYNE2, STAT5A, SLC43A3, ZC4H2, ONECUT2, TWF1, NFAM1, TIMP1, TRPV4, SIX4, RHOG, UMODL1, VDR, RAC1, PTPN22, TLR7

Column: peerj-13-20467-s006.xlsx-c5_go_v2023_2_Hs_symbols-Unnamed_1014
Genes (121): TIPIN, RAB3B, TNFSF13B, SLC25A33, PPP3CA, RFX3, SEMA4C, SOX11, PORCN, MAPK1, PDXDC1, PTPN6, STATH, ZDHHC16, NBR1, ZNF223, PPP1R3F, TMEM14B, WWTR1, PURG, NFATC2, WNT16, OXCT2, OR9A4, SNRNP35, OSBPL8, RESF1, TRAPPC4, MRPL15, SLC16A1, SKI, NCOA4, USP19, ZGPAT, PRIM1, TLX2, ZCWPW2, TCF21, SCN1B, UNC13B, RUVBL2, PELI1, RASD2, UBE2J1, STC1, ZNF506, MTNR1B, VEGFA, RAMP1, UCP2, SMG7, RASSF10, SLC30A4, RAC2, PRNP, NKX3-1, RPE65, OPRM1, STS, RGS7BP, PELI3, TSLP, MUL1, NLGN2, MMRN2, OPHN1, TFF1, PAWR, SLC44A1, SEMA6A, NDUFB10, TANC2, PALS2, PTGS2, TUBB4B, SUPT4H1, UFL1, RHOQ, POGLUT1, PPP2R5B, RPRD1B, REST, TIAL1, VPS8, TXN, TLR8, PLA1A, NTS, NLRP2B, ORMDL3, NAALADL2, TREX1, SEC23B, LRP2, XRCC3, NEUROD1, STX5, RNF4, RNF139, TBK1, TBC1D3G, MYD88, RAB27B, SPRY1, ZDHHC13, SELENON, OR4M2B, MID2, TRPV3, MPLKIP, SHOX2, SYNJ1, NDUFV1, RPL10L, SAMHD1, SNTB1, PCDH17, MSH2, PLS1, TGFBR1, MYO1A

Column: peerj-13-20467-s006.xlsx-c5_go_v2023_2_Hs_symbols-Unnamed_1015
Genes (123): PLA2G10, SYNPO, ZDBF2, NCF1, PROC, TM4SF1, OR10A4, MYDGF, SELENOS, RWDD1, NEUROD2, OR9G1, PPP2CA, PEPD, PVALB, TBL1X, SERGEF, SEMA4D, OSM, SERPINE1, STING1, PAX6, POU4F1, RET, RASGRP1, SARDH, OS9, RAB29, SOX17, POT1, ZMIZ1, SMG8, VTA1, NFATC4, TMEM67, TGFB1, MYO1B, SLC30A5, PRIM2, MUL1, NDUFB11, SLC25A34, RAB3C, MMS19, MAPK10, NLRP3, PPP4C, RPS27L, MRPL16, PTX3, SKIL, RGS8, REST, PF4, ZDHHC17, PARD3, NLGN3, STT3A, TNFSF14, SLC44A2, RASSF3, SUPT5H, SNTB2, PERP, NAGK, TSPAN6, UCP3, UPF3A, TIRAP, OR4N2, RICTOR, ZEB1, SIK1, MUS81, MRE11, RPL23, P2RX7, TYRO3, SPRY2, XRCC5, TLK2, ZNF514, STK10, SNRNP40, SCRIB, PPP3CA, ULK1, LRP5, OR10J5, MSH4, MIF, RAMP2, TUBB6, RORA, RNF14, TREX2, TLR9, ZNF224, SLC16A10, PTPRB, RAC3, WNT2, OR5I1, TBC1D3H, XRCC4, PTK2B, TAOK1, RPL11, USP2, PLS3, NKX6-1, TREML1, STX6, VGF, NCOA5, TRPV4, TCF23, NXPH1, PCDH18, UCK1, NEK1, THBS2, RGCC

Column: peerj-13-20467-s006.xlsx-c5_go_v2023_2_Hs_symbols-Unnamed_1016
Genes (119): QKI, ZMIZ2, TBL1XR1, SLC25A35, UCK2, RASIP1, OR5J2, PLA2G12A, TAOK2, VTI1A, UNC80, PGC, MX2, TLR2, UBASH3B, SMPD1, PABPC1, SERPINF1, TRPV5, OST4, SLC22A1, RPS3, OR9G4, TRH, OSTN, SELE, RGS9, USP20, PUM1, RAMP3, NEK10, SNTG1, NEUROD4, NLGN4X, RPL12, RORB, WNT2B, RACK1, OSM, PRKAA1, TCF24, NAGLU, RFPL1, MUTYH, SLC16A12, MRPL17, SNRNP48, NLE1, RNF144A, SERPINA1, VPS33A, MAPK11, MSH6, STMP1, RGS14, RIPK2, NCSTN, PPP4R2, PPP2R5A, THY1, RAB3D, SIRT1, SYNPO2, PCLAF, TRIM21, RASSF5, SRC, OR4N4, ZEB2, SLC30A6, ZNF516, RFC1, TNFSF18, SOX4, ULK2, PMF1, TMED2, XRCC5, NFE2L2, PROZ, ZNF385A, PPP3CB, NLRP4, SESN2, STX7, NXPH2, TGFBR3, TMEM8B, SEMA4F, MSI1, NCK1, PEX5, NDUFB2, TUBB8, YAP1, LRRC47, TBC1D3I, RAB2A, POU4F2, OXSR1, SLC44A3, TTBK1, SARM1, PCDH19, PTPN1, PARD6B, MRGBP, ZNF225, SART1, STT3B, SUV39H1, PTPRC, ZDHHC15, USP17L2, STK24, PF4, TMEM102, PPARG, MYO1C

Column: peerj-13-20467-s006.xlsx-c5_go_v2023_2_Hs_symbols-Unnamed_1017
Genes (121): MSL1, RASSF7, SIRT6, STX17, UQCR10, ZIC1, TAOK3, SREBF1, STXBP5, PRPF19, TRIM36, NDFIP1, OTX2, LRRK2, NEK11, SNTG2, PPIA, SUV39H2, RFX3, P2RX7, RAN, NAIP, PPP4R3B, TCF3, SYNPO2L, NCK2, PPARA, VPS54, SLC22A6, USP22, NDUFB3, YTHDF1, SETD2, NFKBID, PYGO1, PRKDC, XRCC6, TUBB8B, STX4, ZDHHC20, ZNF519, RPS6KA2, RIPOR2, UBE2K, PTPN11, USP26, NEUROD6, NLGN1, PPT1, TMEM126A, ZNF226, SLC30A7, MRGPRX2, PGAP2, OR9G9, WNT3A, SEMA4G, RAB3GAP1, PARK7, RORC, PLA2G12B, OR4N5, SEMA4D, MYOC, TGM2, RPS6, RGCC, RHEB, PCDH20, SLC44A4, ULK3, TMEM100, NMNAT2, RASSF2, TNFSF4, ZNF622, STK26, NXPH3, SERPINA10, RAB11A, MAPK12, PHB1, MYB, RGS9BP, MRPL18, SAT1, PABPC4, TXK, PTPRJ, RAF1, SLC16A2, TRPV6, SLC25A36, TIAM1, OSR1, SNRNP70, MSTN, VTI1B, NLRP6, PGF, TBC1D3K, RPL13, ZNF106, OSTC, RAB2B, PNN, UCKL1, TBP, SCNM1, PCLO, TMOD3, RNF144B, TRIM22, SMPD3, SESTD1, SOX8, OR5K1, PPP4R4, MYO1D, TLR3, TNF

Column: peerj-13-20467-s006.xlsx-c5_go_v2023_2_Hs_symbols-Unnamed_1018
Genes (122): WASF2, RREB1, TIAM2, YTHDF2, ZNF521, SCARB1, NDN, RB1, RPS6KB1, MSL2, USP24, PRR7, PABPN1L, PGLYRP1, VSNL1, PGAP3, UGCG, PPP6R1, RAB3IL1, NFKBIZ, TNFRSF1B, OR4P4, NLGN2, PQBP1, UQCRC1, TBC1D3L, PPID, MYBBP1A, PCDH7, TCF4, ZNF227, TLR4, MYOCD, XRN1, SEMA5A, RANBP1, ZIC2, TH, RHEX, SMYD3, SYT1, TRIM34, RFX5, TRIM9, NDUFB4, OTULIN, NCKAP1L, TYK2, TUBD1, STK39, PHB2, NXPH4, SFXN1, MYO1E, RPL13A, RHO, ZNF423, RAB11B, SLC30A8, PPARD, MAPK13, RIT2, RALA, PTPN12, SUZ12, TNFSF8, OSTN, NOG, WNT4, SF3B6, MRNIP, TMEM107, PTPRO, STX18, ZNHIT1, NEUROG1, SRF, RGMA, PCDHGA3, SOX9, NLRX1, TBC1D23, SLC16A3, ZEB1, TBR1, PRM1, SUN2, USP42, NAPEPLD, RNF146, RASSF5, SLC25A37, MRPL19, OR5K2, SLC39A12, TSC1, P2RY1, PNRC1, PPP6C, PLA2G15, SIX1, SNRPA, MSX1, NEK2, RPS6KA2, RAB30, SECISBP2, P2RX4, OR9I1, UCHL1, STX8, SNX1, SLC44A5, PYGO2, SERPINA11, LSS, MYBPC3, UPF1, TNF, SEMG1, PCM1, TMSB4X

Column: peerj-13-20467-s006.xlsx-c5_go_v2023_2_Hs_symbols-Unnamed_1019
Genes (117): TINF2, MYO1F, MSL3, SLC16A6, SCLY, TYRO3, MYORG, TNC, TNKS, RNF148, NGF, SECISBP2L, YTHDF3, TUBE1, SERPINA12, SEMG2, P2RY12, STX5, PPM1A, SLC45A1, MSX2, NDUFB5, PPP6R2, NEK3, NLGN3, PZP, RB1, TNFSF9, WNT5A, PGLYRP2, PRAG1, TADA3, OTP, MYH10, MAPK14, PTPRQ, RPS6KB1, PACS2, TRIM37, UPF3A, RBBP6, NOTCH1, UCN, TBC1D4, SFXN2, CNOT12, PPARG, MRPL2, SFRP1, PCNT, WBP2NL, NDP, SLC30A9, PGAP4, UQCRFS1, TBX1, MYC, P2RX7, STK4, YEATS4, SURF4, PTPN18, TLR5, NEUROG2, PHIP, PQBP1, ZFAND1, OR9K2, LTA4H, SNRPA1, OGN, TSPAN13, RGN, MRPL41, STXBP1, ZNF451, PDCD6, SKI, NCOR1, PRM2, SNX12, OR4Q2, TMEM231, P3H3, RAB3IP, UGDH, ZNF229, SLC39A2, SRPK2, SEMA5B, NCAM1, PNRC2, RANBP17, TCF7, RHOA, SLC25A38, RAB31, PLA2G1B, RAB11FIP3, NME5, USP9X, RPTOR, RALBP1, ZNF524, SP1, PCDH8, SNCA, USP25, TRIP11, THBD, ZIC3, TBC1D24, RNASEH2B, PRSS1, RRP1B, SYT11, OR5K3

Column: peerj-13-20467-s006.xlsx-c5_go_v2023_2_Hs_symbols-Unnamed_1020
Genes (119): UGGT1, PRDX1, PPP6R3, POF1B, SLC16A7, TIRAP, SNX2, NDUFAF2, SLC25A39, TYROBP, OR5K4, TNF, SRPX2, SLC12A2, MSL3B, SDF2L1, RB1CC1, TIAM1, WNT6, TSPO, PTPN2, RHOB, SLC45A2, NLGN4X, ZFAND2A, PCDH9, RAB32, OR9Q1, TUBG1, OPHN1, RRAGA, PRSS12, PTPRT, PACSIN3, RPTOR, SLC31A1, SERPINA2, TAF1, TBX19, P2RY12, SNF8, SFXN3, PHLDA1, ZNF23, TRIM38, TCF7L1, YLPM1, SYT4, PLA2G2A, SENP1, SUCO, TBCD, RBM39, OR4Q3, RUNX1, NOTCH2, ZIC4, UNC119, STXBP3, RPL14, NCBP1, WDTC1, TOM1L1, ZNF592, RHOC, TNRC6A, LTC4S, MYLK, USP10, PPARGC1B, RANBP2, NEK4, PAK1, RAB12, PPM1F, SF1, TBC1D5, MYD88, USP26, TNIP2, PRDM1, NMI, ZAR1, MYRIP, SFRP2, USP9Y, SEMA6A, RNF149, OVOL2, P3H4, MAPK15, SV2A, MYO1G, NEUROG3, MRPL20, SPHK1, PGLYRP3, TRPM2, SNRPB, SLC39A7, PDCD10, NGFR, PDCD6IP, STMN1, TLR7, RAB41, PRM3, MT-ND3, NDC80, RHBDD1, RIF1, RAP2A, MSH2, ZNF525, TMIE, NDUFB6, QKI, PHAF1, RND2

Column: peerj-13-20467-s006.xlsx-c5_go_v2023_2_Hs_symbols-Unnamed_1021
Genes (121): USP27X, RBX1, RANBP3, PRSS16, RRAGB, TSPAN14, TUBG2, TNFAIP3, PTPN22, SLC31A2, ZNF230, WASHC1, OR4S1, RPL15, NFAT5, SLC25A4, SFXN4, PPP1R10, MAPK3, TAF3, ZNF703, SERPINA3, UGGT2, PRMT5, SF3A1, PPP1CC, RHOH, MRPL21, SNX6, STXBP4, P3H1, RCC2, PLA2G2C, SH2D2A, SLC45A3, WNT7A, PRDX2, PHB1, NCBP3, NOTCH3, PRDM12, OPRD1, UBASH3A, TOLLIP, NACC2, RAB13, NIBAN2, MT1G, RNF187, SEMA6B, SLC12A6, PHLDA2, MYLK2, QRICH2, MSX1, ZFAND2B, USP13, NLGN4Y, PAFAH1B2, P4HTM, RRM1, ZNF526, TTYH1, ZDHHC12, TLR4, TBX2, RUNX1T1, RIC3, UVRAG, RHBDD3, MSH4, SERINC1, SRSF6, PRDX3, POLB, TOM1L2, PCDHA1, YY1, PWP1, ZIC5, NDFIP1, SURF4, P3R3URF, TICAM1, MYH13, WFS1, SV2B, PDCL, NELL2, SPHK2, TNF, UQCRH, STX3, TBCE, SDS, SLC16A8, PAK2, OR5L1, SLC40A1, TBC1D7, TLR8, PDCD6IP, PHETA1, SYT9, SNX3, NDUFB7, RING1, TCF7L2, OR9Q2, TRIM5, NEK5, RAB34, RNF150, TNRC6B, RAB43, RAP2B, NOC2L, LYPLA1, MYO1H, SNRPB2, UTP14C

Column: peerj-13-20467-s006.xlsx-c5_go_v2023_2_Hs_symbols-Unnamed_1022
Genes (121): MRPL22, RIOX1, TM9SF4, SLC25A40, STX4, RHOA, NFATC1, ZFYVE1, PCDHA10, UTRN, NIN, SFXN5, OR4S2, NLK, MYO18A, PDE4DIP, MYO5A, TICAM2, MSX2, WNT7B, ZNF527, NDFIP2, RPL17, ZBTB1, PHLDA3, SERINC5, TACC3, SV2C, PTPN3, SNX9, TNRC6C, SLC1A1, TOP2B, WNK1, UBE2K, TNFAIP6, PA2G4, VCX, WASHC2A, OR5L2, PPP3CA, PRELID1, PLA2G2D, SSBP3, NEK6, UGP2, PRSS2, RRM2, PACSIN1, OPRK1, USP28, NADK, RANBP3L, ZFAND3, MYLK, SLC17A1, RAB17, USP14, TBC1D8, SVIP, NOTO, RAB44, TRIM58, SLC45A4, MSH5, RRAGC, P4HA1, PRDM13, SERPINA4, ROBO1, PHB2, TBR1, RIN3, TLR6, REEP1, SDSL, RAP2C, PAK3, POLDIP3, VEGFA, TUBGCP2, TBX20, SNX4, ZMIZ1, PROP1, SNRPC, NOD2, SLC32A1, SPI1, PDCL3, SUSD4, SH3PXD2A, SLC44A4, LYPLA2, TCFL5, RAB13, PRKAR1B, PAH, ORAI1, MAPK4, ZNF8, NDUFB8, TAF7, SEMA6C, SF3A2, RIF1, RCHY1, ZNF232, ARK2C, PHETA2, PPP1R12A, MT3, RUNX2, TSSK1B, RAB38, NEO1, TUSC3, TOPBP1, PXK, NCF1, TOP1

Column: peerj-13-20467-s006.xlsx-c5_go_v2023_2_Hs_symbols-Unnamed_1023
Genes (121): TMBIM6, PRDM8, RAPGEF2, SYNE1, PHEX, ZNF148, RELA, TIPE2, POLI, RIPOR2, TAF9B, SPN, SGCB, NAGK, SLC17A2, RAB21, USP19, WNT9A, TACR1, WNK2, MYO1C, ROBO2, WASHC2C, PCDHA11, MTMR4, PDIA3, SOCS1, UBE2N, OR4X1, VEGFB, ZMYND10, PHF10, TOB1, NEUROD1, RICTOR, ZYX, PYCARD, MYO6, SLC34A1, UBASH3B, MSH6, SUCNR1, P4HB, OXER1, RRAGD, ST14, VDAC2, UGT8, RIMS1, SF3A3, NCF2, SNRPD1, RAB3A, TRIM6, PRSS21, SERPINB3, RNF166, PTPN6, TBX21, SYK, RANBP6, NMB, SLC25A41, PROX1, MRPL23, OR5M1, SLC4A5, PAIP1, SNX5, RIOX2, MACROD1, SEC22B, SHB, OSGIN1, TSSK2, RUNX3, NFATC2, NOVA2, SLC46A1, PAK4, TEAD1, SERPINA5, PLA2G2E, PHLPP1, RPL18, PRKCD, NDUFB9, ZNF528, NEK7, RRM2B, TP53, REEP2, PACSIN2, TOX, TBX6, NODAL, VAMP2, ZFAND4, PAEP, USP29, SEMA6D, MTA1, TOP2A, RAB3GAP1, MAPK6, PPP1R16B, MYO5B, SLC2A10, SVIP, TUBGCP3, TBC1D8B, PREX1, TIMELESS, RAB4A, ZNF233, TMED9, PPP3CB, PDE4DIP, NDRG2, ZBTB38, NINJ1

Column: peerj-13-20467-s006.xlsx-c5_go_v2023_2_Hs_symbols-Unnamed_1024
Genes (117): NPC1, NFATC2IP, ZNF335, PCDHA12, WNK3, NCK1, SEC61B, SYNCRIP, RELN, SNX6, TRIM68, TNFRSF11A, RRP8, ZNF207, RUVBL2, SNRPD2, USP30, NDRG4, TIMP1, PREX1, PPP3R1, UBQLN1, PAAF1, MAPK7, SHC1, OXGR1, PDZD11, SERPINA6, RAB3GAP2, PYDC1, TUBGCP4, OR4X2, SEMA7A, PAN2, ROBO3, SF3B1, MRPL24, MYO6, SVOP, PIAS1, PDGFA, RNF167, PROX2, OSGIN2, PHF7, VDAC1, TBX3, NEK8, SLC2A12, SETMAR, RIT2, ZNF234, SPON1, PREX2, NAIP, TACSTD2, MTA2, MACROD2, MYO5C, RPL18A, POLR2G, SLC34A2, VDAC3, SLC46A2, PRSS22, MSX1, SYNE2, REEP3, TMEM106B, TP53BP1, ZBTB48, TSSK4, PPP2R3C, VEGFC, MTOR, SLC4A7, RIMS2, NOG, TCTN1, PAK5, TAGLN3, MYOD1, ZFAND5, SOCS3, RIGI, RACGAP1, PHLPP1, TMC1, SLC17A3, RAB26, RARRES2, OR5M10, PAFAH1B1, NF1, STAB1, RIPPLY1, PTPRC, SHANK1, SUDS3, TEAD2, RAB4B, PAF1, PLA2G2F, USP20, ZNF530, TP53, TBC1D9, NIPBL, UMPS, WASHC3, SLC25A42, RUVBL1, RANGAP1, NDUFC1, WNT9B, NMU, PRKCE

Column: peerj-13-20467-s006.xlsx-c5_go_v2023_2_Hs_symbols-Unnamed_1025
Genes (119): RRS1, MYOF, MTA3, SYCN, ZPBP, ZNF534, SHH, SHANK3, NDUFC2, RIN2, NFATC3, SLC25A43, OR5M11, MSX2, RAB5A, TPR, PPT1, RPL19, OSM, SERPINB1, PPP3CA, RBBP4, SLC46A3, TP53BP1, POLR2M, WASHC4, PRKCG, PREX2, PLA2G3, SERPINA7, RUVBL2, NOL3, NKAP, TLR2, QARS1, NCR1, SFRP1, SYNE3, SULF1, SOCS1, TAL1, NMUR2, TUBGCP5, CDC50A, NPHP4, ZNF235, SF3B2, RAB27B, PEF1, SPON2, PRSS23, STAB2, TTR, PABPC1, PAN3, NFE2L2, PAK6, PDGFRA, TMC2, RANGRF, WNK4, UFD1, RILP, ZFAND6, NALCN, MTSS2, PAFAH1B1, RNF112, RWDD1, RET, PTPRD, TP53BP2, SLC7A11, PCDHA13, PRRX1, TDP2, REEP4, TRIM8, TNFRSF1A, RAB43, SLC17A4, PHPT1, SYT11, OR51A2, USP25, USP31, VEGFD, PAK1, SEL1L, TBX5, TEAD3, RIPPLY2, NABP1, PIAS4, PHTF1, SLC34A3, OXTR, SNRPD3, ROGDI, ZNF365, RAD1, WT1, UNG, PRIM2, UBR3, VDAC2, MRPL27, VGF, TBC1D9B, TP63, MAPK8, NEK9, MYO6, ZBTB7A, SOCS4, SLC31A1, NDST1, MACROH2A1, RNF168

Column: peerj-13-20467-s006.xlsx-c5_go_v2023_2_Hs_symbols-Unnamed_1026
Genes (118): VDAC3, PARP1, NCF1, PRKD1, MYOM1, MTBP, ULBP1, NPR2, MTA3, SPRY2, ZNF236, PIDD1, ZNF536, TNF, RAB5B, RIPPLY3, ROMO1, TLR3, PI4K2A, SERPINB2, SLC39A12, TASOR, MYO7A, USP32, RXRA, RAB33B, PCDHA2, WASHC5, TMEM109, NDUFA13, SLC47A1, SEL1L2, RNF175, SIRT1, NOMO1, MAPK9, PRRX2, RBBP7, ZFHX2, OR51A4, NIM1K, USP26, PTPRE, TRIM9, ZCWPW1, RAD21, TP53I13, SHISA6, MRPL28, UPB1, RABGEF1, SUN2, SLC9A2, SOCS2, PRKAG1, NKX2-2, SF3B3, TBCD, SOCS5, POTEE, TUBGCP6, SYNE4, TPO, NABP2, TRAF2, PLA2G4A, PRSS27, PIANP, OR5M3, RIPK1, NCR3, TEAD4, TECTA, WWOX, NNAT, SLC25A44, SLC17A5, VIPAS39, TUBA8, TPD52, PAF1, PAK2, PEG10, RPL21, RELB, TBX6, WNT5A, P2RY1, SNRPE, NFATC4, PANK1, PRICKLE1, OSMR, SYN1, RGCC, PARK7, PRDM1, STARD13, MAGI3, RNF40, VPS25, SERPINA9, RTEL1, TAOK1, RAB5IF, ZNF430, RAPGEF3, NFIB, TNFRSF1B, SGK1, MUS81, ZPBP2, PDGFRB, NDUFC2-KCTD14, SLC35G1, UCN, PPY, TAB2

Column: peerj-13-20467-s006.xlsx-c5_go_v2023_2_Hs_symbols-Unnamed_1027
Genes (116): PRAF2, VTN, NCR3LG1, MYO7B, PLA2G4B, RITA1, NCK1, ZNF488, TAB3, UCP1, RAB5C, RIPK2, PIAS3, MYRIP, PTPRJ, PARL, TAOK2, UPP1, SLC25A45, TBCK, SLC9A4, SLC8A1, USP33, OSTN, SGK2, TBL1X, P2RY10, NCOR2, RNF6, NLK, SNRPF, NODAL, SVBP, NDUFS3, MXRA5, STAT1, OR51A7, ZNF540, MALRD1, SYN2, PDLIM1, POTEF, RAB6A, WNT7B, TUBB, VMP1, TMEM120A, WWTR1, USP30, ZFYVE26, SLC47A2, NPTN, PRKAG2, PAK3, OR5M8, PRKCI, ZFHX3, RGN, NKX2-5, TP53INP1, TNFSF10, VPS13B, MUC1, MTBP, PAFAH1B1, PRKDC, SHISA7, SERPINB1, NFKBIZ, PET100, TBXT, NDUFS1, RAB3A, TWF1, RELL1, SOD1, TENM1, SPTBN1, PARP2, SF3B4, NOMO3, ULBP2, TEF, RPL22, RCAN1, TNFSF11, PCDHA3, MAPKAPK2, TRAF3IP2, TRMT112, PRDX2, PIH1D1, TPRA1, RTF2, SYVN1, PI4K2B, RNF180, ROR1, SIRT6, SERPINE1, ZNF239, PSIP1, RXRB, RAD21L1, TLR4, NFE2, WDFY1, SLC18A3, MRPL3, SELENOS, SOCS3, SLC36A1, PANK2, RAC1, RASGRP1, NACC2

Column: peerj-13-20467-s006.xlsx-c5_go_v2023_2_Hs_symbols-Unnamed_1028
Genes (117): RTKN, ZNF76, ZGRF1, RIPOR2, SLC9A1, PI4KB, RACK1, TUBB4B, TPRN, NPTX1, RAB3B, NDUFAF4, SOCS4, PREB, PANK3, SORL1, TAP1, NADK, RASSF9, TWF2, SIX1, NONO, TP73, SLC25A46, WDFY2, NLRC3, RNF185, RAD23B, TRAF3IP2, TLR6, ZNF543, SNRPG, PRSS3, ZFHX4, MUS81, PRKG1, PET117, OR5M9, SLC19A1, SWAP70, VPS54, TRAF5, PTPRO, STAT3, SHISA8, TBL1XR1, NAE1, USP34, RYR1, SYN3, PLA2G4C, PTF1A, TCL1A, RAB7B, NOG, PIBF1, ROR2, OR51B2, TELO2, RPL22L1, TANK, USP33, PRKCQ, PIK3CA, SERPINE2, NFE2L2, PARP6, NKX3-1, NECAB2, PRELID1, TAPT1, RCC2, TCEA1, PARN, SLC36A2, RXRG, TENM2, SERPINB10, NCK2, TRNT1, WARS1, PAFAH1B2, UCP2, RGCC, MUC1, ROBO1, XBP1, SLIT2, PDLIM2, SERPINB12, TNFSF14, NGFR, RLIM, NDUFS2, SRC, PRKAG3, RGS14, SGSM1, SLC48A1, WNK1, UPP2, MYO9A, RIPK3, MYC, PCDHA4, RAB6A, P2RY11, MAPKAPK3, POTEI, ZNF24, ULBP3, MAN2A1, MRPL30, OXT, SF3B5, PAK4, TMEM135

Column: peerj-13-20467-s006.xlsx-c5_go_v2023_2_Hs_symbols-Unnamed_1029
Genes (116): SYDE1, RAB3C, RYBP, MYD88, RGS2, NALCN, TRAP1, NPY, XCL1, RMND1, TRPC6, PTPRR, UPRT, TNKS, ZMPSTE24, TRAF6, NCKAP1L, TRA2B, PLA2G4D, OR5P2, PIK3CB, P2RY12, USP35, PAPSS1, TARBP2, RP1, RAB8A, P2RX4, PICALM, OR51B4, ZNF248, XIRP2, TEN1, PCDHA5, ZNF544, SLC25A47, PRKN, ZPR1, NLRC4, WDFY4, RAB6B, ZFP37, RMI2, RLN2, PIGR, RDX, NECTIN1, RTTN, SIX2, RNF186, WASHC1, PATL1, NOP53, STIL, PEX14, MAN2A2, PREPL, SLIT2, RYR2, WASHC5, SLC1A1, NHERF1, MAPKAPK5, SYNDIG1, TXNDC5, SF3B6, SERPINB11, TPR, SHISA9, TMEM150C, RPL23, SERPINE2, SOX9, TCL1B, TBL1Y, SGSM2, UNC13D, RAD21, PAK6, NKX6-1, PDLIM3, PAX2, POTEJ, USP36, SOCS5, WNK2, SRPK2, NOS1, MYO9B, MRPL32, PRKCA, TLR7, TENM3, NAGLU, SLITRK6, TNFSF18, SLC36A3, RGS14, UCP3, MXD1, ROBO2, PRKAR1A, MUS81, NDUFS3, PAFAH1B3, SLC49A3, SERPINF1, TCERG1, TASOR, RBM15B, RAD50, PRSS33, NEDD4, UNC45B, TAP2, PRKCZ

Column: peerj-13-20467-s006.xlsx-c5_go_v2023_2_Hs_symbols-Unnamed_1030
Genes (116): TRAF6, RAD51, NR1D1, RAB6C, PATL2, TERF1, UMOD, PAX6, SYNGR1, TPRA1, TARM1, PICK1, SLC4A1, RAB3D, MAN2B1, ZNF25, RECK, ZSWIM6, RIBC2, NLRC5, MYO1C, TCF12, TRDMT1, RNF111, PRKD1, STIM1, SHROOM2, PEX5, SALL1, SOCS6, SYNE2, UNC93B1, NAIP, NOS3, USP38, PLA2G4E, PALLD, WBP2NL, P2RY13, TBR1, PTPRS, XCR1, TNFSF4, PDLIM4, PAGR1, MYOD1, SNRPN, NKIRAS1, PCDHA6, TENM4, RAB9A, TMEM161A, ZNF546, MX2, CRIPTO, PIK3CD, FSTL1, NFIA, ROBO3, SRSF1, SPAG9, PRMT1, RPL23A, RBM22, NKX6-2, NCSTN, SIX4, SMAD1, TAPBP, TNKS2, RHOA, PRKCB, MLC1, PIK3AP1, USP36, PAPSS2, SLC25A48, OR5P3, NEK10, SLC38A1, WDR44, SERPINB12, UPP2, RXFP3, P2RX7, SGSM3, NAXE, MXD3, SLC1A2, SLBP, NDUFS4, NOS2, TYROBP, PRF1, RNF187, TLR9, ZMYND8, SF3B3, PRSS36, SLIT3, SERPINF2, ZFPL1, TBC1D1, MARK1, WNK3, RND2, YAP1, TSC2, NECTIN2, UQCC3, MRPL33, WDFY2, RYR3, OR51B5, PRKAR1B, RPL23

Column: peerj-13-20467-s006.xlsx-c5_go_v2023_2_Hs_symbols-Unnamed_1031
Genes (116): P2RY14, TERF2, PIK3CG, SIRT6, SRY, RPRD1B, SLC25A5, P2RY1, OR5T1, NECTIN3, NCBP2, TCF15, TRIM2, NLGN1, PRKCH, UST, NR2E1, TRIM15, RAD51AP1, YY1, RAB3GAP1, ZNF365, PCBP4, CRIPTO3, MRPL34, RPL24, PALB2, RBM4, SLIRP, RNF112, PIK3CA, RNF128, NKIRAS2, ZFPM2, PDLIM5, PRKG1, TMBIM6, PIDD1, RNF19A, UBR4, SLC1A3, NDUFS5, SASH1, UNC80, MLXIPL, RABEPK, MYB, RELN, SYNGR2, TNIP1, PRKAR2A, ZNF547, TASL, PAX8, PCDHA7, PFDN5, ZNF250, SYNJ2BP, SALL2, VCL, PPL, NEK6, SPATC1L, SMAD2, RNF168, WDR81, OR51B6, PRICKLE1, NLRP1, SAC3D1, WDR33, SERPINB13, RAF1, SH3BP1, USP15, SERPING1, SGPL1, RIC8B, NOTCH1, NFIB, TSG101, USP5, MYO5A, PLA2G4F, MARK2, RICTOR, TPX2, NBN, TBX15, SLITRK5, PRSS37, NDC80, ROBO4, TAPBPL, WDR48, USP37, PALM, TNN, SLC38A10, SOCS7, TGFB2, SKI, RAB6D, SLC4A10, MXD4, STK3, MYOG, VMA12, MAN2B2, PAQR3, PTPRT, SNU13, XIAP, WNK4, PROC, TBC1D10A

Column: peerj-13-20467-s006.xlsx-c5_go_v2023_2_Hs_symbols-Unnamed_1032
Genes (115): NCKAP1L, PBRM1, RET, USP7, SERPINB2, TMEM129, USP38, SMAD1, TERF2IP, NLGN2, RAC1, NKX2-3, RIPK1, NOTUM, SLC25A51, SGSH, WDR48, ZFR, SSB, NEK8, PTPRU, RAB40A, NECTIN4, PFDN6, RNF139, UNC13A, RAD51B, TNIP2, STK4, RNF169, TMEM87A, PCDHA8, PIK3R1, VIM, NDFIP1, MAN2C1, TAX1BP1, TBC1D20, SFMBT1, PRKAA1, SLC10A1, SYNGR3, PDLIM7, TAC4, PAQR3, UQCR10, TCF20, TBC1D10B, TBX18, MRPL35, TRIM28, ZEB1, SHANK3, NBR1, WDR72, USP17L2, ZNF548, RIF1, TREX1, RNF157, RPL26, MYOCD, SLU7, PARD3, PCCA, SALL3, OR5T2, RAB7A, SORBS1, PRSS38, MYBBP1A, ROGDI, SLC4A11, SMAD3, PRKN, RNF19B, OR51D1, PRKCI, NLRP10, SKIL, RBM8A, SBNO2, TSSK4, XK, TRIM3, TNXB, PROS1, ZNF668, MMP12, SLC38A11, P2RY2, MARK3, PPP1CC, NFIC, PIK3CB, CIMAP3, SNUPN, SPDYA, NDUFS6, TEFM, PLA2G5, RALB, ZNF251, SLC1A5, UXS1, PRKAR2B, WNT3A, WDR91, RPS15A, NR2E3, RAD52, TH, MXI1, SAPCD2, NAA10

Column: peerj-13-20467-s006.xlsx-c5_go_v2023_2_Hs_symbols-Unnamed_1033
Genes (116): SPAG4, PLA2G6, NPC1, SCARB1, PDPK1, RBSN, PCCB, P4HB, USP27X, THOC2, TBC1D10C, UQCRC1, PRKCZ, TMEM259, SLX9, SHH, WEE2, SASS6, ROBO1, VMAC, TREM2, SALL4, SLC4A2, ZNF549, TACR1, SLC25A52, WWP1, SLC10A2, RILP, NLGN3, P2RY4, MAPK1, SNW1, WDR77, NDEL1, SFRP1, MRPL36, PIK3CD, WDR81, ZNF253, USP8, SMAD2, STAP1, MYOD1, NDUFS7, NFIL3, PIK3R3, NKX6-1, PIK3C2A, VCP, TFF1, MMP13, TBL2, SLC38A2, TOGARAM1, RAG1, NAA15, NR2F1, PRKCD, PARD6A, SKOR2, OR5T3, NEDD4, SPHK1, RPS3, OR51E1, SYNGR4, RAB7B, PTTG1IP, PRKACA, ZFAND5, NDFIP2, RAB40AL, TNIP3, RAD51C, TNC, RIPK2, RFFL, ZFR2, RNF20, RNF2, RNF14, NLRP11, ROM1, SMAD4, PRRX1, PRMT1, USP4, SERPINB3, NCCRP1, PPP1R12A, MYBBP1A, TERT, RALBP1, NPAS4, RPL26L1, NELFE, TRIM71, SGSM3, TUBA1A, XPR1, TCF21, PARD3, TRIAP1, MARK4, UNC13B, TBK1, PCDHA9, STK40, PBX1, MYBL1, PFN1, RAC2, TBX2, ZNF827, SLC1A6

Column: peerj-13-20467-s006.xlsx-c5_go_v2023_2_Hs_symbols-Unnamed_1034
Genes (116): PARK7, P2RY6, PCID2, MYOG, TBKBP1, SMAD3, NLE1, MYBL2, STAT1, PSMA1, NAA16, NPBWR1, MYC, SLC38A3, SGTA, USP9X, OR5V1, SCIMP, PPP1R12B, RIPK3, PIK3R1, NDFIP1, TACR2, SPHK2, RAB8A, SIPA1, PARD6B, SLC12A2, TBC1D12, SPCS1, ROBO2, SERPINB4, TCF3, OR51E2, ROR1, RAG2, SMG5, ZFPM1, PRKAR1A, PCDHAC1, NDUFS8, SMAD5, RCSD1, RAMP3, SLC1A7, TNF, TUBB2B, PIM1, WNK3, RGCC, ZNF830, PDXP, PLA2G7, TBXAS1, NPHP3, VPS18, UQCRFS1, NLRP12, NENF, TET1, RILPL1, SBDS, TG, SPAG4, RPL27, ZNF551, MARS1, YWHAE, RAD51D, VNN1, WEE2, TBX20, PFN2, NR2F2, TOM1, RNF213, SLC4A3, RAB40B, SYNJ1, PRSS41, WWP2, MMP15, MAPK14, ZFTRAF1, PACRG, TNR, NFIX, PVRIG, PRKD1, NEK7, SLC10A3, TRIOBP, TMEM38A, RAC3, RPS4X, WDR83, USP29, RNF8, STOX1, NDRG4, TRIM21, NCF1, RNF144A, PROM1, TRMT10C, TREML1, SFRP2, MRPL37, SLC25A53, UNC13C, USP40, SAP18, NLRC4, THRB, PRKCQ, ZNF254
